Source: Rummagene, which extracts columns of genes from supplementary tables. Genes are given as human symbols even where the study used another organism, and not in the table's order.

Genes (23): SLC7A11, MAP1LC3B, GCLM, STEAP3, SLC39A8, SAT2, GCLC, FTH1, CYBB, NQO1, GSR, HMOX1, CTH, ACSL4, GPX4, SAT1, NCOA4, SLC3A2, SLC39A14, FTL, TFRC, NFE2L2, LPCAT3
Column: v1.xml-Table_2-SYMBOL

Paper: PMC13571411
